Paper: PMC12505621
Gene lists read by software from the paper's tables and supplementary files (Rummagene). Names were converted to human gene symbols, whatever the organism studied; row order is not kept.

Column: 12890_2025_3920_MOESM1_ESM.xlsx-Sheet1-Differential_Gene_Expression_Analysis_Between_Low-Risk_and_High-Risk_Groups
Genes (208): ABCA3 ACKR2 ADAMTS16 ADAMTSL4 ADCY2 ADH1B AGMO AGTR2 ALDH3B1 ALPP ANKRD34B APOA1 AQP1 AQP4 ARHGAP40 ASCL1 ATP4A B3GNT6 BCAN BEX1 BPIFB1 BPIFB2 C16orf89 C4A C4B C4BPA C7 CACNG6 CAPN8 CATSPER1 CCDC170 CCKBR CCL22 CD8B2 CDHR4 CFAP221 CFAP43 CFAP73 CHI3L2 CHIT1 CIBAR2 CIMIP1 CLDN2 CNMD CNTN5 COLEC10 COLEC11 COX8C CPA2 CPM CRABP1 CRCT1 CSF3R CST6 CTSE CXCL2 CYP24A1 CYP27B1 CYP2B6 CYP2W1 DCAF12L2 DHRS2 DLGAP1 DLL3 DMBT1 DNAAF1 DPP4 DPYSL5 EMILIN3 EPHA7 FAM107A FAM216B FAM43B FAM81B FBLL1 FEZF1 FGG FOXI3 GARIN1B GLYATL2 GPC3 GPR15 GSTA1 GSTM5 H3C3 H3C7 HAPLN1 HES6 HNF1B HPD IGFL1 IGLL1 IGSF1 IL33R INHBE IRS4 ISL1 KCNB2 KCNK2 KCNN4 KLK6 KNDC1 KPRP KRTAP3-1 LCE3D LCE3E LRP2 LRRC38 LRRK2 LRRN4 LTF LYPD2 MANSC4 MRC1 MSGN1 MSLN MT3 MUC1 MUC21 MUC5AC MUC5B NAPSA NLGN1 NOS2 NPPC NPY NR4A3 NR5A1 NRN1 NT5E NTS NTSR1 NUDT10 NUPR2 ODAPH OTP OTX2 PAEP PEBP4 PEG10 PIGR PLA2G1B PLA2G4E PMP2 POU4F1 PRSS56 PSG4 REEP2 RETN RNASE7 RND1 RORC ROS1 RPRM RRAD RSPH1 S100A7 SBK1 SCGB1A1 SCGB3A1 SELE SERPINA1 SERPINA11 SERPINI1 SFTA2 SFTPA1 SFTPA2 SFTPB SFTPC SFTPD SLC22A31 SLC30A3 SLC34A2 SLC46A2 SLC6A14 SLC6A15 SLURP1 SPDEF SPRR2B STXBP6 SUSD2 SYN2 SYP TAC3 TAGLN3 TCEAL5 TEKT1 TFAP2B TFPI2 TGM2 TGM5 TLX2 TM4SF19 TMSB15A TNFSF8 TNXB TSLP TUBA4B TUBB2B UBXN10 UPK1A VWA5B2 WDR38 WNT16 XAGE2 ZMAT4 ZMYND10 ZNF556
